Paper: PMC9569335
Gene lists read by software from the paper's tables and supplementary files (Rummagene). Names were converted to human gene symbols, whatever the organism studied; row order is not kept.

Column: 41467_2022_33885_MOESM5_ESM.xlsx-trans-risk_crossdisorder-gene; 41467_2022_33885_MOESM5_ESM.xlsx-trans-risk_crossdisorder-symbol
Caption: the epigenetic analysis of trans-risk, or cis-risks for schizophrenia and depression (see Supplementary Data **2**)  Supplementary Data 2
Genes (68): ATP2A2, SEMA4C, ZSCAN12, GID4, SLC30A9, PBX4, PPP1R13B, STAG1, HSPD1, SPATS2L, AMBRA1, RBKS, RPTOR, PCDH9, ZFYVE21, PITPNM2, SLC17A3, PLPP5, SRPK2, MPHOSPH9, VPS45, HIRIP3, ANKRD23, LSM1, CACNA1I, C2orf69, FXR1, TAOK2, LETM2, EP300, IGSF9B, PLCL1, IMMP2L, DDHD2, ESAM, H1-5, PPP1R16B, DNAH1, DRC3, KIZ, TCF20, CNNM3, ANKS1B, SF3B1, MOB4, ZSCAN2, H4C13, TMEM219, MAD1L1, L3MBTL2, BTN3A2, FURIN, EPHX2, GMIP, H2BC15, DNAJC19, BAG4, SHMT2, TOM1L2, BORCS7, COQ10B, GALNT10, KDM3B, BCL11B, H2AC14, NPAS3, PDE4B, BTN3A1

Column: 41467_2022_33885_MOESM5_ESM.xlsx-schizophrenia-gene; 41467_2022_33885_MOESM5_ESM.xlsx-schizophrenia-symbol
Caption: the epigenetic analysis of trans-risk, or cis-risks for schizophrenia and depression (see Supplementary Data **2**)  Supplementary Data 2
Genes (67): BTN3A2, PITPNM2, H2AC14, TMEM219, SLC4A10, EP300, CUL3, L3MBTL2, DRC3, DGKZ, GATAD2A, GIGYF2, COQ10B, AMBRA1, TCF20, ZSCAN2, ZKSCAN3, BORCS7, MPHOSPH9, PPDPF, IMMP2L, SRPK2, GALNT10, COA8, TRANK1, SF3B1, VPS45, DNAJC19, BTN3A1, ATP2A2, CACNA1I, IGSF9B, FXR1, SUGP1, H4C13, DRG2, ESAM, SLC17A3, RERE, SMG6, MAU2, CLCN3, H1-5, MAIP1, PPP1R16B, HSPD1, ZNF823, MYO15A, BAG5, ZSCAN31, SDCCAG8, DNAH1, CARMIL1, BAK1, GID4, MOB4, C2orf69, TYW5, H2BC15, ESRP2, PLCL1, FOXO3, MAD1L1, NFATC3, FURIN, BCL11B, STAG1

Column: 41467_2022_33885_MOESM5_ESM.xlsx-depression-gene; 41467_2022_33885_MOESM5_ESM.xlsx-depression-symbol
Caption: the epigenetic analysis of trans-risk, or cis-risks for schizophrenia and depression (see Supplementary Data **2**)  Supplementary Data 2
Genes (44): SLC12A5, USP3, B3GLCT, TMEM106B, ZMYND8, RASGRP1, ZSCAN12, IP6K1, NCOA5, ZBTB37, CTNND1, TRAF3, NRDC, FURIN, RAB27B, ADSL, KLF7, FAM120A, SUDS3, MAD1L1, ACVR1B, ZCCHC7, YLPM1, MED24, ZKSCAN7, DARS2, FARP1, EXD3, INKA1, ABT1, IHO1, CENPL, NR1D1, TRAIP, STK24, TMEM161B, COA8, SLC17A2, ITIH4, FAM120AOS, KLC1, ZNF197, ASIC2, SGIP1

Column: 41467_2022_33885_MOESM5_ESM.xlsx-rheumatoid_arthritis-gene; 41467_2022_33885_MOESM5_ESM.xlsx-rheumatoid_arthritis-symbol
Caption: the epigenetic analysis of trans-risk, or cis-risks for schizophrenia and depression (see Supplementary Data **2**)  Supplementary Data 2
Genes (32): RBPJ, CXCR5, TFF1, PSMD5, RUNX1, SYNGR1, IKZF3, GATA3, CD28, RAVER1, PLCL2, ORMDL3, SPRED2, HMGN4, HSP90AB1, ETV7, IL2RA, GSDMB, GLS, RPP14, COG6, ARID5B, MACIR, CCR6, STAT1, NFKBIE, EOMES, REL, RASGRP1, CTLA4, TSLIG3B, ANKRD55

Column: 41467_2022_33885_MOESM5_ESM.xlsx-BMI-gene
Caption: the epigenetic analysis of trans-risk, or cis-risks for schizophrenia and depression (see Supplementary Data **2**)  Supplementary Data 2
Genes (409): C12orf42, A3GALT2, C9orf153, RPTOR, DIAPH3, SYT16, MED27, BMPR1B, CSTPP1, PTPRA, NUP88, GBE1, PPP3CA, SPHKAP, FHIP1B, DHX36, SETD1B, PRKAR2A, PRUNE1, RAB11A, CAMKV, ZSCAN9, TRIB2, AP1S1, ENTPD6, IFT56, ANKRD28, DYRK1A, CEP120, WWP1, PDZRN4, PRRC2C, RIPOR2, GFI1, ADK, NCOA7, RASA2, LDLRAD4, RGS19, FARP1, CIP2A, PML, BNIPL, HIRIP3, ISCA1, ARHGAP15, CRB2, TCF20, PANK4, KRTAP4-12, SIK3, JADE2, KDM7A, SWI5, SP4, BID, PRMT2, GRID1, ASCC3, DHX33, OR52W1, POU2F1, LRIG1, NEK6, L3MBTL3, ZBTB7B, PDS5B, CCDC57, ULK3, EMC3, RHOF, NFE2, UBE2W, DCAF7, MAP2K1, PRMT6, MON1A, CDC42SE1, SLC22A3, PRMT7, MACF1, TAF4B, CROCC, TSKU, UCHL5, ABHD17C, POC5, LRP5, KDM1A, ZNF394, TUFM, CELA2B, GABPB2, FASTKD3, IFRD2, SETD2, MSI2, INVS, CSDE1, ELOVL3, ATP2A1, CCDC188, TRAFD1, MGA, KLF3, CYB5R5, ARHGAP19, SRSF1, EDEM3, AXIN1, ASXL3, FASN, YTHDC2, LIMD2, NFU1, HRC, ZKSCAN4, FAIM2, FUBP1, MRM1, SCAMP2, KCNH2, HAPLN4, GNAI3, RSL24D1, E2F3, DLG2, DIDO1, PARD3, TRPS1, POM121C, DHRS11, ZC3H4, AK5, SKAP1, USP3, RAB27B, TRPM3, ERI1, NCOA6, LPP, GNL2, SLC25A37, TAL1, DZIP3, TRAF3, REEP3, PTP4A1, NFIL3, FHL2, NBEAL1, NTHL1, YEATS2, HCN4, FRS3, UBE2R2, GALNT2, TBC1D31, CFAP90, SCN2A, FOXP1, BTBD10, YARS1, PCDH9, SMCO4, ILRUN, LKAAEAR1, STRADA, SNIP1, KLHL20, ZBTB16, ICE2, FBXO21, SCFD2, ZSWIM6, RPRD2, HMGB1, LIPC, UBN1, HYOU1, ELP3, MAST4, POU6F1, PPDPF, SLC41A1, UBASH3B, DLG4, GTF2I, WNK1, ATP5MF, SPDYA, TTLL11, IGF2BP1, TUT7, UNC5C, CHRNA2, CACNA1D, RTN4, MLLT10, CKAP5, FGFR1, DUSP6, RBMS1, GNAQ, EVI5, ZSCAN26, UBXN7, PMVK, WWC1, ANKRD6, TNRC6C, FANCD2, VIL1, FOXO3, METAP1D, MYO18A, GRP, ARRDC2, USP38, SH2B1, CREBZF, C1orf56, CRTC1, DNAJC11, SCUBE3, DNAH10, MAPKBP1, PIK3R3, MAP3K3, GAB2, TTC19, ZNF391, DGCR8, CCDC171, H1-6, VGLL4, DDX19A, ZMIZ2, DENND4A, CPNE7, MAST1, OTUD4, STK33, PPL, HOOK2, TRIM65, MED23, CDK2AP1, ZCCHC8, FBXL18, SNRPD2, GIPR, USP37, ARMH2, SNX32, RBBP6, VPS16, AAGAB, PJA2, HMBS, IPO9, CHMP3, ABTB3, SLC7A6, PHACTR1, HIVEP2, HEY2, ZCCHC7, CCDC92, GOLGA2, ITGB6, DPH6, ADARB1, PPARG, MST1R, ZNF574, TMEM126A, PLA2G15, ANKRD26, SSH2, STAG1, KAT6B, RPS6KA5, ZNF362, MICOS10, GADD45G, COP1, STOML1, FTO, ZBTB35, BRAP, XXYLT1, STK24, CTSW, CD47, FLT3, NEGR1, QPCTL, CHFR, TRIM66, TLE4, NUMB, VEZF1, BCL11B, RMDN1, GPC1, P2RX4, MOK, SUPT3H, JAZF1, ZNF789, FHIT, ADPGK, AKT3, TRIP12, ADCY3, ZDHHC8, DNAJB8, LRFN2, RSRC1, CNNM2, POU2F2, VPS13C, NSFL1C, PCED1A, TMEM219, TAOK2, HYAL1, LARP4B, RERE, EHMT1, DNALI1, RORA, BBS2, MARS2, CDC25C, NHSL3, JAKMIP3, BPTF, PRUNE2, ANAPC10, AMIGO2, TMEM126B, SETD5, DOCK3, PPFIA3, MTOR, TEX10, PPP1CB, DPYD, MTA3, IGF1R, UBTF, CRIM1, SLC10A7, RABEP2, BBX, ABCD2, SSBP2, H4C3, SLC39A8, BMAL1, RCAN2, JMJD1C, BABAM2, AARS1, ZNF507, CMIP, RSU1, GRIK5, MARK3, SENP2, HIVEP3, KCNN1, CFL1, DGLUCY, MAP2K5, ZMYM2, RCN1, GOLGA3, TACO1, BTRC, ABCE1, OBSCN, TRMT2A, BTBD9, KCTD15, ANAPC4, HIVEP1, FEZ2, CHID1, NUDT21, GID8, INPP4B, GLYR1, TRIM35, SLCO3A1, MAST2, KCTD21, RABGAP1L, MAML3, NIM1K, PIK3C3, SHISA4, PTCD1, KDM4C, CBX5, GBF1, MCM6

Column: 41467_2022_33885_MOESM5_ESM.xlsx-BMI-symbol
Caption: the epigenetic analysis of trans-risk, or cis-risks for schizophrenia and depression (see Supplementary Data **2**)  Supplementary Data 2
Genes (410): INVS, GRID1, VEZF1, GBF1, WNK1, DGLUCY, AKT3, PCDH9, ARRDC2, GRIK5, RTN4, CCDC171, MAST4, JAKMIP3, KDM7A, RHOF, PML, RCAN2, ZCCHC8, BID, CELA2B, MYO18A, BABAM2, FHIT, TRIM65, RPS6KA5, ASXL3, CNNM2, CAMKV, IPO9, MAST2, STAG1, FASN, SENP2, A3GALT2, NHSL3, COP1, TRPM3, HIVEP1, TRIM66, SLC25A37, ULK3, ADPGK, GALNT2, UBASH3B, SETD2, TAL1, POC5, USP38, ZDHHC8, UNC5C, TNRC6C, CREBZF, CRB2, SLC41A1, PJA2, RABEP2, ZNF362, MAP3K3, KLF3, PCED1A, ASCC3, NBEAL1, IFRD2, FASTKD3, PDZRN4, BPTF, SPDYA, AXIN1, CSTPP1, SHISA4, FHL2, JADE2, ZC3H4, DHX33, UBXN7, PPFIA3, MAP2K5, GOLGA2, DIDO1, ANAPC4, ZBTB16, BRAP, MGA, PRKAR2A, BBX, SCN2A, MOK, NUP88, CACNA1D, CHMP3, MACF1, CMIP, AARS1, BTBD10, PPL, RIPOR2, ZSCAN26, RSU1, GNL2, RGS19, ITGB6, MCM6, TRIB2, TAF4B, MRM1, KLHL20, USP3, TRPS1, CYB5R5, DLG4, PANK4, MICOS10, RSRC1, KCNH2, CD47, REEP3, DNAJB8, CDC42SE1, CEP120, ATP2A1, CBX5, ANKRD26, VPS13C, RPTOR, ZSWIM6, CRIM1, PRMT7, FBXL18, ABHD17C, LRIG1, SYT16, IFT56, PMVK, ABCE1, CROCC, LDLRAD4, DPYD, IGF2BP1, PHACTR1, FEZ2, ADK, DHX36, PARD3, C9orf153, EVI5, LRFN2, RMDN1, PIK3R3, CCDC57, POM121C, KCNN1, TBC1D31, AP1S1, WWP1, SLC39A8, MAP2K1, SLC10A7, GIPR, ZBTB7B, E2F3, ENTPD6, ZSCAN9, FHIP1B, NBL1, CDK2AP1, NFE2, MST1R, RAB27B, FBXO21, HMGB1, LIPC, SNIP1, ZKSCAN4, ZNF391, BCL11B, CFL1, CSDE1, XXYLT1, C1orf56, GFI1, TRAFD1, TRAF3, FAIM2, AK5, UBE2W, FGFR1, METAP1D, ANKRD28, LARP4B, NIM1K, UCHL5, PPDPF, DZIP3, KDM1A, ILRUN, BTBD9, ARHGAP15, FTO, SP4, TEX10, MAML3, HAPLN4, GTF2I, PRUNE1, TCF20, TACO1, PRUNE2, ELP3, EDEM3, TRIM35, L3MBTL3, OBSCN, RORA, LIMD2, ARHGAP19, DUSP6, TMEM219, ANAPC10, BMAL1, GNAQ, STK24, TRIP12, ABTB3, INPP4B, BNIPL, CPNE7, ZNF507, EHMT1, RCN1, NUDT21, ZNF394, NCOA6, ICE2, NEK6, PRMT2, ERI1, TTLL11, KCTD15, STOML1, MON1A, SUPT3H, CTSW, TAOK2, USP37, UBTF, GADD45G, PTCD1, ISCA1, DLG2, ADCY3, YARS1, SLCO3A1, JMJD1C, PIK3C3, HYAL1, SETD1B, ATP5MF, TTC19, ARMH2, DENND4A, KDM4C, ADARB1, CCDC92, CCDC188, DDX19A, UBN1, CFAP90, TMEM126B, KRTAP4-12, MARS2, PLA2G15, BTRC, MTA3, FOXO3, RSL24D1, MAST1, TMEM126A, DGCR8, BBS2, ZMIZ2, FARP1, NCOA7, QPCTL, OR52W1, SH2B1, MED27, KCTD21, H1-6, GID8, YEATS2, TLE4, GAB2, SPHKAP, HIVEP3, HRC, NEGR1, VPS16, RASA2, SSBP2, CHFR, ZNF574, FOXP1, PPP1CB, FRS3, GPC1, SSH2, SNX32, SRSF1, WWC1, RABGAP1L, RAB11A, CKAP5, FUBP1, RBMS1, MSI2, AAGAB, PRRC2C, SLC7A6, TUT7, GRP, LKAAEAR1, SLC22A3, JAZF1, MLLT10, TUFM, SKAP1, TRMT2A, P2RX4, SWI5, HCN4, HMBS, POU6F1, VIL1, ZNF789, PDS5B, BMPR1B, RPRD2, RERE, STRADA, RBBP6, NUMB, SNRPD2, ELOVL3, SIK3, PRMT6, ABCD2, GNAI3, POU2F1, ZMYM2, PPARG, HYOU1, GOLGA3, POU2F2, OTUD4, NSFL1C, MED23, PTP4A1, DCAF7, AMIGO2, DNALI1, SETD5, MTOR, CHID1, HIVEP2, SCAMP2, NTHL1, FLT3, DHRS11, UBE2R2, CIP2A, PTPRA, DPH6, GBE1, MARK3, GABPB2, NFU1, ANKRD6, HEY2, MAPKBP1, PPP3CA, NFIL3, GLYR1, HIRIP3, ZCCHC7, CDC25C, EMC3, HOOK2, SCFD2, C12orf42, FANCD2, DIAPH3, YTHDC2, H4C3, KAT6B, LPP, TSKU, SCUBE3, IGF1R, LRP5, SMCO4, CRTC1, DYRK1A, VGLL4, ZBTB35, DNAJC11, STK33, CHRNA2, DOCK3, DNAH10
